Paper: PMC2645687
Source: Rummagene, which extracts columns of genes from supplementary tables. Genes are given as human symbols even where the study used another organism, and not in the table's order.

Column: v1.xml-Table_1-Steroidogenesis_adrenal
Genes (8): CYB5A, CYP19A1, CYP11A1, CYP11B2, SULT2A1, STAR, ADCY4, HSD3B2

Column: v1.xml-Table_1-Metabolism_CNS
Genes (8): POU5F1, CRHR2, NPC1, BDNF, UCN3, NOS1, SCARB1, CNR1
